Source: Rummagene, which extracts columns of genes from supplementary tables. Genes are given as human symbols even where the study used another organism, and not in the table's order.

Genes (8): ACSL4 CYP3A4 CYP3A7 CYP7A1 GSTA1 GSTA2 SLC10A1 SLC3A1
Column: NIHMS916257-supplement-Yang-DMT_Supplemental.xls-Supplementary_table_3-Complete_lists_of_Top_10_sex_differences_expression_genes_and_biological_pathways_correlated_with_DMET_activities
Caption: and more detailed information for the contexts of such interactions are listed in the **Supplement Table 1**

Genes (10): ACSL4 ADH1A CYP3A4 CYP3A7 CYP7A1 GSTA1 GSTA2 SLC13A1 SLC3A1 UGT2B17
Column: nihms916257.nxml--Gene_Symbol
Caption: GSTA2, and UGT2B17 are phase II metabolizing enzymes, while SLC3A1 and SLC13A1 are transporters. **Table 2**  Top 10 of the most sexually differentially expressed DMETs and their biological functionsSLC3A1CYP7A1ACSL4CYP3A7GSTA1CYP3A4GSTA2UGT2B17SLC13A1ADH1A

Paper: PMC5699760
